Paper: PMC8594109
Source: Rummagene, which extracts columns of genes from supplementary tables. Genes are given as human symbols even where the study used another organism, and not in the table's order.

Column: 12859_2021_4430_MOESM4_ESM.xlsx-Sheet_1_-_supplemental_file_3-supplemental_file_3; 12859_2021_4430_MOESM5_ESM.xlsx-Sheet_1_-_supplemental_file_4-supplemental_file_4; 12859_2021_4430_MOESM6_ESM.xlsx-Sheet_1_-_supplemental_file_5-supplemental_file_5; 12859_2021_4430_MOESM7_ESM.xlsx-Sheet_1_-_supplemental_file_6-supplemental_file_6; 12859_2021_4430_MOESM8_ESM.xlsx-Sheet_1_-_supplemental_file_7-supplemental_file_7; and 1 more
Caption: structure profiles (RNAplfold) are saved in Additional file 3: Files S2 and Additional file **4**  Additional file 4: File S3. Performance comparison of AP scores using different types of input data and their combinations using the Multi-resBind model. Structural profiles (PU) were calculated using RNAplfold
Genes (24): XPO5, EIF3D, CPSF4, DICER1, TAF15, LIN28A, PUM2, SSB, NOP56, UPF1, AGO3, FUS, EIF3A, FBL, CPSF3, QKI, NOP58, FXR1, LIN28B, MBNL1, RTCB, EIF3G, ZFP36, TENT4B

Column: 12859_2021_4430_MOESM2_ESM.xlsx-Sheet_1_-_supplemental_file_1-supplemental_file_1
Caption: Multi-resBind model, we further conducted comparision experiments on two eCLIP datasets (cell lines of K56**2**)  Additional file 2: File S1. Performance comparison of AUROC and AP scores between DeepRiPe and Multi-resBind
Genes (52): QKI, EIF3D, RBM20, PUM2, CAPRIN1, ELAVL4, FIP1L1, CSTF2, ELAVL2, AGO1, EWSR1, CSTF2T, CPSF4, TENT4B, ELAVL1, LIN28B, AGO3, TAF15, NUDT21, LIN28A, CPSF6, FBL, AGO2, EIF3A, NOP56, XPO5, IGF2BP3, FUS, ELAVL3, NOP58, TARDBP, IGF2BP2, CPSF1, CPSF7, SSB, RTCB, FXR2, ZFP36, ZC3H7B, EIF3G, UPF1, IGF2BP1, CPSF3, HNRNPD, SRRM4, DICER1, RBPMS, DND1, FXR1, RBM10, MOV10, MBNL1
